Source: Rummagene, which extracts columns of genes from supplementary tables. Genes are given as human symbols even where the study used another organism, and not in the table's order.

Genes (776): QRICH2, EXOC4, CACNA1B, SH3BGRL, PTPRU, SCN5A, PLPP2, HSPE1, ENO1, CENPM, YWHAH, R3HDM2, GAREM1, RANBP1, SEMA6C, GM2A, DNAI4, TTC21B, TRNP1, DDI2, CADPS2, CST3, ELMO3, PKHD1L1, H1-5, NAV2, CARNS1, PTPRM, MAP6, GTF2I, HBB, DSTN, TGS1, DCLRE1A, H2AC21, HYDIN, SLC6A13, GRID2IP, ARHGEF6, VCAN, NDFIP1, PLEKHH1, CHI3L1, NOL10, RPRD2, ZNF831, SHCBP1L, ADAM15, COPE, SLC26A7, ATP5MC3, RASL12, HBA2, EDNRB, TANK, CCN2, TANC2, FCHSD2, UBR5, MSH6, SERPINE2, MUC4, CBLN1, ADCY4, ATAT1, HEXB, PRUNE2, ATP13A1, CRIP2, LRRC63, ADCK1, CPE, RBMXL2, PLXND1, RHOA, NAGA, GNB4, HIRA, CPQ, HNRNPM, IDH2, EXD3, ATP9A, NSD2, RPL11, AGRN, SLC25A10, CNRIP1, SLC44A5, BCAT1, PARK7, MDN1, PHKA2, PNPO, BOK, ABHD11, ARSB, EEF1A2, PRNP, RAB33B, CTSZ, PKM, SETD1B, ZBTB21, SGF29, ATP5F1B, SLC2A6, HSD3B7, C1orf122, GATAD2B, QTGAL, HNRNPL, IGSF1, EIF4H, GYS1, EPDR1, MDH1, RFTN1, HCN4, POLA1, PPP1R26, ATP6AP1, GGA2, SH3D19, UBA7, YBX2, DZIP3, SNTG2, SLC38A1, VWF, SLC6A15, RALA, ZSCAN26, ESPL1, RNASE2, B3GLCT, CHIA, ME1, PIK3CA, PIP4P1, C8A, EPOR, FDXR, FAM193A, SCARB2, GJA8, ZNF571, OR8D2, ING3, ZNF256, LHPP, H1-3, GPX4, EPB42, KCNC4, FHL1, SLC1A4, NFKBID, PLP1, SLC9A7, CES4A, RNPC3, MUC6, CCDC32, PPP1CB, AOAH, F8, CLSPN, GLA, KLHDC9, AGL, AP4E1, WDR62, PTPN23, CREG1, CFAP92, PTCD3, NUCLEOLIN, GAA, SNAP25, SNX20, OR51I2, NEFL, ADAM20, ATP6V1B2, CDC20, FOXK1, SERPINC1, SLC24A5, PARP14, CCDC69, TKT, TAF15, FTL, HSPA9, BTF3, ABCC6, SNRPD1, ACTA1, TACR1, SOX13, CIC, MECOM, CUTC, GSN, OR5AP2, TUBGCP4, GAPDH, ANGPT2, MAPK1, RPS6, BLTP1, GFAP, SETX, ARHGEF17, MCAT, DBI, PCDH11X, DNAH11, NGDN, ADGRL1, TRAP1, MLF2, PSMD2, GOT1, ZNF236, ZZEF1, SCN8A, DNASE1L2, LGMN, MIGA1, FUS, RAB14, TMEM106B, TFRC, UXT, RAC1, BMAL1, TPP1, ACYP2, MYH9, SEC24C, IL22RA1, GYPA, IDS, RAB13, TSPAN7, MYC, GAP43, CRYGD, SRSF1, TBX3, PLD3, GAS2L2, OR52E5, HNRNPA2B1, DOCK7, SLC2A10, ANK2, MAN2A1, AGT, RNASET2, RP1L1, ATG12, KIF1A, PUS3, MARCKSL1, DNAH17, TNIK, TSPY1, ABT1, CLPX, ARID4B, PPFIA3, PSAP, BSPRY, AFAP1L1, ENTR1, DPP7, SOWAHA, DHX36, HSPA1L, SLC9C1, SFN, DTNA, CNOT1, PRSS1, GNAO1, ELK4, LTBR, MAP3K6, YWHAG, ASAH2, CFTR, PCDHA13, NUMBL, ISL2, DHX32, COMT, DHPS, NEFM, MLN, TUBB4A, CTSD, PDAP1, RAB8B, TUBA4A, FAM193B, ATP6V0D1, ST6GALNAC5, OR4C12, GAS6, OR51A4, H2AZ1, GPR61, HLA-DRB1, ATP1B1, MYO9A, GSR, LRP2, SPTA1, MCMDC2, PPFIA4, EPS8L1, SUMO4, ATP7B, SCAP, DDX42, IFT81, LAMP1, SRSF3, E2F5, PSMB5, LDHA, PRRC2A, CHRNB4, UCHL1, POP1, ZP4, ADAMTS19, HAUS8, XRN1, JUP, KCP, MYOF, CORO2B, PKD1L1, NEB, HSPD1, TUT7, ACTB, NPC2, UNC80, ST14, PRDX2, FIS1, PPIB, RELB, RAB5C, PASK, BHLHE22, LARP1B, DNAI3, UBA52, MAPT, SRRM1, EEF1A1, CAMK1G, CBL, PPIE, ACSL4, OR5H6, PHF2, MBP, LDLR, WDR47, UGT1A8, SLC25A4, APOD, PHYHIPL, MILR1, RPS8, ACP2, AGR2, RAD51B, RTKN, INA, UPF2, PIK3C2B, STXBP1, CIZ1, PREX1, SH3BP2, NR4A2, NRCAM, CTSB, ENPP3, PKP4, TTLL3, DYNC1I2, ZNF292, FAM228A, MGST3, OR5D14, TEX38, HSPA2, CTR9, ZNF808, SYTL4, LRRD1, FKBP1A, TMC4, RAN, ATP5IF1, HSPA1A, CSTB, CKB, SFXN1, FYCO1, ATP5F1D, CAMKMT, DNAH12, SKOR1, ZNF182, FUT7, FAN1, GNB3, PDE6D, HRG, USP54, TUBB4B, NCKAP1, MKI67, RPS10, BMP3, BBS2, KIF1B, ZNF638, ZNF517, ZMYM4, CASP9, ZCCHC14, ELOVL1, PLEKHM1, SYN1, UGT3A2, LYZ, SRP14, CMYA5, MAN2B1, PEG3, DSP, DENND4B, GDI1, ELFN1, HADHA, RAB11FIP3, TEF, VMA21, ERG, MAP2, YWHAB, GEMIN4, NKX2-4, MTIF2, OCA2, RFX7, IKBKB, TUBA1C, SLC1A3, HSP90AB1, HSPA5, TLL2, PI4KA, ZNF536, AP2A1, P4HA2, CNOT12, MTRFR, MCRS1, BEAN1, TRIM2, HSP90AA1, RPS7, RAB8A, AS3MT, SHANK2, ZFYVE16, MGAT4A, CLASP2, ATP1A3, ATP5F1A, ATP11B, CYB5R2, GRIN2D, LMOD2, NFATC4, ATP6V1D, S100A9, PMP2, FER1L6, KDM3B, VCP, GJA1, CRYAB, MECP2, CCT5, RUSC2, SIAE, NIPSNAP1, VDAC2, MT-ND5, PLEKHA4, MOBP, LTK, TCEAL3, FBXW8, TUBB6, NOTCH1, MCM2, RBM33, SNAP91, SEC31B, HEATR5B, VARS1, C1QTNF5, GPNMB, MARCKS, DYNC1H1, NIPBL, NOTCH2, GOLM2, TLN2, RPS19, TSPAN6, RPL38, SNPH, PDE1C, A2M, PGK2, ZNF398, CD63, SPMIP6, NCOA6, HMGB1, CFL1, ERCC1, ADHFE1, DNMBP, SRP9, ARF6, SPTBN1, TPD52L2, CELSR1, NDUFA10, CBLN2, DENND3, OR8G5, GRM4, CLDN12, HPS1, N4BP1, HNRNPD, BRCA1, LRRN3, MRAS, PBRM1, ECH1, TGM5, RPL12, TUBB3, TARS3, SLC18A2, ARID5A, CD86, DDC, PPP1R1B, KLK13, ALDH2, HPR, FBXO11, FASN, PLA2G4B, SNRPN, PAPPA2, PCDHGB5, INTS8, SOD1, FTH1, ALB, FKBP4, ASAH1, CIP2A, DPYSL2, LANCL1, SPTLC3, OR52N2, FLG2, GABBR1, TASOR2, TCHH, PCID2, CALR, LILRA1, PRPF4, FBXO38, ANKRD52, GCGR, UBC, VDAC1, ENO2, SKIC8, MIER2, PM20D2, ANGEL1, PFKM, PEBP1, ZC3H4, HOMER1, IL6R, COL9A3, SOX11, TPPP, CDKAL1, KLB, SPTBN5, LINGO1, PYGB, TRPM4, GLUD2, OR2T6, LAMB1, MOG, SEMA4C, CD163, UBE2Q1, COX5B, HTT, FLT4, GYG1, TTN, GPC1, LAMA2, GRM8, CCDC62, OSCP1, TTLL2, ABI3BP, ARF5, SLC35A2, SORCS3, MLH1, RAI1, TXLNB, CDHR3, ATP1A2, HERC1, XDH, CYB5A, GTF3A, PINK1, BRCA2, NOS2, PLBD2, SLC2A13, CTSL, CFAP45, DNASE2, NOTCH4, YWHAE, UGT8, TIMM29, NUTM2A, KANK4, SETD2, ALX1, VTN, EPB41L1, HNRNPK, AKAP9, SNCA, SPAG11B, SIGLEC11, PRDX6, MROH2B, AGPS, UQCRC2, ERP27, CARD6, CAND1, NRGN, SH3PXD2B, RAB2A, GPX3, KAT2B, EIF3M, SGSH, SPARCL1, NAV1, CNP, EWSR1, BAAT, DACT1, SOCS3, RRM1, CNTN2, UBQLNL, ZNF117, SLC26A6, NUDT5, SDK2, STS, VAMP3, ST3GAL3, ARF3, ARHGEF5, GALNS, RNF13, TUBB2A, RPS14, ALDH8A1, CASP8AP2, MGAT2, NACA, ADAMTS18, TCP11, CFAP69, PLCXD2, H1-1, NOB1, GOLGA3, ACO2, MYO18B, TUBA4B, RB1CC1, COL1A2, PPT1, PPIA, FBXL5, TBR1, GGH, YWHAZ, SLC35G3, FANCA, ATP10B, CXCR5, TLE3, DMRT3, THY1, ANKLE1, ANK3, CPAMD8, ACTN4, MYO1D, EMD, PDIA3, ALDOC, BOD1L1, HNRNPA1, C1QBP, ARIH1, LRRC41, HSP90B1, WDR5, ALPK2, NHLRC3, TPP2, ATP5PO, HRNR, TALDO1, ANXA6, GTSE1, SENP7, PALM2AKAP2, RPTN, PRCP
Column: 41531_2018_50_MOESM1_ESM.xlsx-All_proteins_1020_entries-Unnamed_3
Caption: analyses of different types of samples (ORG, TIS-NM and ORG-NM), calculated from Supplementary Data **1**  Supplementary Data 1

Genes (91): CSTB, MPO, A2M, FUCA1, CTSZ, ADA2, GM2A, AGT, IDS, ATP1A3, RNASET2, PPT1, PLD3, CTSH, FCGBP, EPDR1, CTSD, B3GNT6, LINGO1, GALC, SGSH, LGI1, HSPD1, AGA, GLB1, CTSL, NAGA, PARK7, VCAN, PLBD1, BCAN, ASAH1, GOLM1, SKP1, LGMN, NCAN, BGN, PTGDS, IDUA, PSAP, CLN5, PLA2G15, SIAE, CREG1, HEXB, MAN2B1, MAG, CTSB, GALNS, ARSA, B3GLCT, NRXN3, CNTN1, DNASE2, FTH1, TPP1, CPQ, LIPA, MAN2B2, TNR, CTSA, HEXA, LGALS1, SMPD1, PTPRZ1, MANBA, SCPEP1, PPT2, GAA, GFAP, HAPLN1, PLBD2, FBXO2, FUCA2, C1QBP, CTBS, PRCP, GLA, CTSF, ARSK, NPC2, ARSB, GGH, CLU, SUMF2, CTSC, GUSB, NAGLU, CST3, GNS, DPP7
Column: 41531_2018_50_MOESM3_ESM.xlsx-Data_S3-Unnamed_2
Caption: Supplementary Table 1. Comparison of our data with recent lists of defined human lysosomal proteins**3**  Supplementary Data 3

Genes (5): MICA, HLA-C, B2M, HLA-A, HLA-B
Column: 41531_2018_50_MOESM2_ESM.xlsx-HLA_proteins-Unnamed_3
Caption: consistent with our recent report of the first identification of this protein in adult neurons.**2**  Supplementary Data 2

Paper: PMC5988730
